Gene lists read by software from the paper's tables and supplementary files (Rummagene). Names were converted to human gene symbols, whatever the organism studied; row order is not kept.

Genes (35): ATP5MC1 ATP5MC3 C1QBP COXFA4 CYCS DBI DCTPP1 EIF5A FDPS FGFBP1 H2AZ1 HSP90AA1 HSPA8 HSPD1 HSPE1 LDHB NME1 NME2 NUCLEOLIN PDCD5 POLR2L PRDX1 PSMB3 RAN RANBP1 RPS26 SLC3A2 SNRPB SNRPD1 SNRPF SNRPG SRM TOMM5 TUBA1B TXN
Column: media-2.docx-4-ITH-P1

Genes (46): ANLN ARL6IP1 ASPM BIRC5 CALM2 CCNB1 CCNB2 CDC20 CDK1 CDKN3 CENPE CENPF CENPW CKS1B CKS2 DEK DLGAP5 DUT H2AZ1 H2AZ2 H4C3 HMGB1 HMGB2 HMGN2 HMMR KIF20B KPNA2 MAD2L1 MKI67 NUSAP1 PCLAF PRC1 PTTG1 RRM2 SMC4 STMN1 TK1 TOP2A TPX2 TUBA1B TUBA1C TUBB TUBB4B UBE2C UBE2S UBE2T
Column: media-2.docx-4-ITH-P2

Genes (36): ADGRL3 ARHGAP24 ARL15 CACNB4 CADPS2 CDK6 COL8A1 CPA6 DPYD DST FBXO32 FGFR1 FOXP1 GMDS HIVEP3 KANK1 KCNQ5 LAMA1 LPCAT2 LRMDA MAML2 MAPK10 NFIB PAM PDZRN4 PRELID2 PSD3 PTPN14 PTPRZ1 RBBP8 RBMS3 RUNX1 SEMA3C SOX6 TRIM2 TRPS1
Column: media-2.docx-4-ITH-P3

Genes (45): ANK3 ATXN1 CCDC91 DLG1 EHBP1 ESYT2 EXOC6B EXT1 FMNL2 FRMD6 IMMP2L INPP4B KANK1 KDM4C KIAA1217 LPP LRMDA MAML3 MAPK10 MED13L NHSL1 NRIP1 PARD3 PATJ PCDH7 PDE4D PTK2 PTPRD PTPRK RAD51B RIMS2 SBF2 SHANK2 SLC22A23 SPIDR STAG1 TANC2 TENM2 TMTC2 TP63 TRIO TRPS1 WSB1 ZBTB20 ZFAND3
Column: media-2.docx-4-ITH-P4

Genes (34): AGR2 ALCAM ASB2 B4GALT5 CCND1 CP CTNND1 CTSC CXCL1 CXCL8 EHF EIF4EBP1 ELF3 FABP5 GCHFR GLIS3 GUCY1A1 HES4 KRT8 LCN2 MARCKS MT1X MTSS1 PLD1 RDH10 RHOV S100A9 SAT1 SHANK2 SLPI SULF2 TF TMSB4X WFDC2
Column: media-2.docx-4-ITH-P5

Genes (50): ADIRF ANGPTL4 ARLN BNIP3 BST2 BTG1 CA9 CKB CLEC2B COXFA4L2 CRIP1 CTSD DDIT4 FAM162A FAM3C FTL GAPDH HCFC1R1 IER3 IFI6 IFITM3 IGFBP2 IGFBP6 JUNB KRT15 KRT19 LDHA LEMD1 LGALS1 MT1X NDRG1 NUPR1 P4HA1 PDLIM1 PFDN5 PGK1 PHLDA1 PNRC1 PTHLH RPL10 RPS27 SERPINA3 SOX4 TINAGL1 TMEM45A TPI1 TPM2 TUBA1A TXNIP VIM
Column: media-2.docx-4-ITH-P6

Genes (50): ANXA1 CA2 CD24 CDA CENPW CLTB CRABP2 CSTA CSTB CTSC DSC2 DSG3 DSP FABP5 HSPB1 JUP KRT13 KRT14 KRT16 KRT17 KRT19 KRT23 KRT5 KRT6A KRT6B LYPD3 MMP7 NDRG1 PERP PI3 PKP1 RAB11FIP1 RHCG RHOV S100A10 S100A11 S100A6 S100A7 S100A8 S100A9 SAT1 SERPINB1 SERPINB3 SERPINB4 SFN SLPI SPINK5 SPRR1B SPRR2D TACSTD2
Column: media-2.docx-4-ITH-P7

Genes (32): ANXA2 AREG C19orf33 CAV1 CCDC85B CITED4 EMP3 FGFBP1 HMGA2 IGFBP6 IL1B INHBA ITGB4 KRT14 KRT19 KRT6A LAMA3 LAMB3 LAMC2 LGALS1 NDRG1 PLAU RBP1 S100A10 S100A11 S100A14 S100A16 S100A2 S100A6 SFN SH3BGRL3 TMSB10
Column: media-2.docx-4-ITH-P8

Genes (8): CAV1 ITGB4 KRT6A LAMA3 LAMB3 LAMC2 SFN TBP
Column: media-2.docx-6-qPCR_primer

Paper: PMC11244938
